Gene lists read by software from the paper's tables and supplementary files (Rummagene). Names were converted to human gene symbols, whatever the organism studied; row order is not kept.

Genes (8): ATXN1, ATXN3, ATXN7, CACNA1A, ITPR1, SETX, SPTBN2, SYNE1
Column: 12311_2025_Article_1879.nxml-Table_1-Ataxia_Diagnosis

Paper: PMC12245948
